Paper: PMC5175271
Gene lists read by software from the paper's tables and supplementary files (Rummagene). Names were converted to human gene symbols, whatever the organism studied; row order is not kept.

Column: v1.xml-Table_I-Diagnosis
Genes (5): CYBB DCX SDS SRI TEAD1
